Paper: PMC6295696
Gene lists read by software from the paper's tables and supplementary files (Rummagene). Names were converted to human gene symbols, whatever the organism studied; row order is not kept.

Column: supplemental_table_1.xlsx-supplemental_table_1-Gene_HUGO
Caption: supplemental_table_1 - Processing Escape Mechanisms Through Altered Proteasomal Cleavage of Epitopes Affect Immune Response in Pulmonary Neuroendocrine Tumors  Click here for additional data file
Genes (27): KRAS KIT KDR HNF1A MLH1 FGFR2 RET ERBB4 TP53 ATM FGFR3 PIK3CA SMO RB1 PTEN EGFR MET APC PDGFRA ALK FLT3 SMAD4 CTNNB1 VHL ERBB2 ABL1 SMARCB1
